Source: Rummagene, which extracts columns of genes from supplementary tables. Genes are given as human symbols even where the study used another organism, and not in the table's order.

Genes (46): CCL4, CRP, HAVCR1, ITIH3, MGAM, CHIA, FBLN1, IGF1, SUSD1, CFHR5, CRISP3, ECM1, C4A, EXOSC10, IGLL5, FGA, CFP, ADPRH, LUM, APCS, KMT2C, SYCP3, MSANTD2, ABCA3, OSMR, CA2, C6, APOD, ITIH4, COL3A1, LBP, TTR, FETUB, GOLM1, PF4, MAP2K5, TF, HPX, FN1, CTSS, ADIPOQ, SERPING1, RPP38, ATRX, CPN2, MBL2
Column: biology-11-01239.nxml--Protein
Caption: were screened using the filtering conditions of FC ≥ 1.5 and p < 0.05. **Table 2**  Differentially expressed protein in plasma (p < 0.05, FC > 1.5)MMP vs. LMPp-Value 2CGN1FETUBADIPOQTFSERPING1ITIH4CRPFN1C4ACPN2MAP2K5ICAADPRHITIH3KNG2MSANTD2GLYCAM1ATRXCRISP3CFPPF4Gucy1b2HAVCR1GOLM1ABCA3LBPRPP38SUSD1IGF1APODTTRSYCP3CFHR5APCSFGAC6Gripap1COL3A1ECM1CCL4CHIAOSMRCA2MBLHPXLUMFBLN1Wfdc18MGAMCTSSSERPINA3−7CL43Itsn2KMT2CIGLL5IGHA2

Paper: PMC9404965
